Gene lists read by software from the paper's tables and supplementary files (Rummagene). Names were converted to human gene symbols, whatever the organism studied; row order is not kept.

Genes (9): ERBB3 ERBB2 MDM2 AKT2 PTEN BRCA2 BRCA1 PIK3CA ESR1
Column: ijms-25-01318.nxml-Table_4-Gene

Genes (6): TP53 ERBB2 RB1 ATR FGFR2 ATM
Column: ijms-25-01318.nxml-Table_6-Gene

Paper: PMC10816179
